Gene lists read by software from the paper's tables and supplementary files (Rummagene). Names were converted to human gene symbols, whatever the organism studied; row order is not kept.

Genes (10): F5 F12 MAMLD1 F7 F11 F3 F8 F10 F9 ATP5PF
Column: Table_1.XLSX-adiv-code
Caption: control and probiotic feeding diet in terms of complexity or number of OTU observed (**Supplementary Table 1**)  Click here for additional data file

Paper: PMC8586554
